Gene lists read by software from the paper's tables and supplementary files (Rummagene). Names were converted to human gene symbols, whatever the organism studied; row order is not kept.

Genes (12): APOL1, C22orf31, FOXB2, FTO, GIPC2, HS3ST3B1, IRX3, LUZP2, NDST3, PELI2, THSD7A, ZAR1L
Column: fgene-10-00494.nxml--Unnamed_10
Caption: the United Kingdom Biobank for SNVs available in European ancestry listed in Tables 2, **3**  Main association findings with ESKD at p < 10-7GIPC2LINC00624MIR4790NDST3THSD7AFOXB2LUZP2ZAR1LPELI2FTOIRX3HS3ST3B1LINC-RORC22orf31APOL1

Paper: PMC6544117
